Paper: PMC7039683
Gene lists read by software from the paper's tables and supplementary files (Rummagene). Names were converted to human gene symbols, whatever the organism studied; row order is not kept.

Column: elife-51325-supp3.xlsx-3f-Unnamed_1
Caption: the 1000 randomly-selected SNPs (SNP2, Bonferroni corrected p values of 0.126 and 0.238, respectively) (**Supplementary file 3b-e**)  deltaSVM score and JASPAR predicted TF binding changes in the KRT18 locus.(a) List of OFC-associated SNPs near KRT18 locus (b) deltaSVM scores for 14 OFC-associated SNPs near KRT18 locus and 1000 random SNPs using classifiers trained by zGPAEs (c) deltaSVM scores for 14 OFC-associated SNPs near KRT18 locus and 1000 random SNPs using classifiers trained by mPEAEs (d) deltaSVM scores for 14 OFC-associated SNPs near KRT18 locus and 1000 random SNPs using classifiers trained by hOEAEs (e) deltaSVM scores for 14 OFC-associated SNPs near KRT18 locus and 1000 random SNPs using classifiers trained by mPMAEs (f) Effects of different alleles of SNP1 and SNP2 on transcription factor binding sites, predicted by JASPAR
Genes (31): HNF4A HNF4G HOXA1 HOXB6 KLF14 KLF15 NFATC1 NFATC3 NFATC4 NFIL3 NR1I3 NR2C1 NR2F1 NR5A1 PLAGL2 RUNX1 SIX1 SIX2 SNAI1 SNAI2 SOX18 SP1 SP3 SP4 SP8 SP9 SPI1 THAP1 THRB ZBTB12 ZEB1
